Gene lists read by software from the paper's tables and supplementary files (Rummagene). Names were converted to human gene symbols, whatever the organism studied; row order is not kept.

Genes (10): BUB1, BUB1B, CCNB1, CCNB2, CDC20, CDK1, MAD2L1, MCM2, MCM3, RFC4
Column: BMRI2019-1245072.nxml--Gene_symbol
Caption: were significantly up-regulated in liver cancer tissues compared with normal tissues in several datasets (**Table 4**)  Significant changes of candidate genes expression in transcription level in HCCCDK1CCNB1CDC20BUB1MAD2L1MCM3BUB1BMCM2RFC4

Genes (9): BUB1, BUB1B, CCNB1, CDC20, CDK1, MAD2L1, MCM2, MCM3, RFC4
Column: BMRI2019-1245072.nxml--Gene_ID

Paper: PMC6815605
